Paper: PMC8671789
Source: Rummagene, which extracts columns of genes from supplementary tables. Genes are given as human symbols even where the study used another organism, and not in the table's order.

Column: BRB3-11-e32395.nxml--Unnamed_0
Caption: To date, eight AR‐SPG**1**  A summary of all reported spastic paraplegia 18 (SPG18) families/casesF1F2F3F4F5F6F7F8F9F10F11F12F13S1S2S3
Genes (11): F9 ATP5PF F7 F5 PSMD1 F3 F8 F10 F12 F2 F11
